Paper: PMC7160555
Source: Rummagene, which extracts columns of genes from supplementary tables. Genes are given as human symbols even where the study used another organism, and not in the table's order.

Column: or-43-06-1785.nxml--Symbol
Caption: genes was examined in patients with HCC using the GEPIA database (Fig. 1A and **Table II**)  Genes regulating the Hippo pathway hepatocellular carcinoma. The gene alteration contains gene amplification, deep deletion, missense mutation (unknown significance), mRNA upregulation and truncating mutation (unknown significance) of each analysed gene on HCC tissuesYAP1TAZTEAD1TEAD2TEAD3TEAD4VGLL1VGLL2VGLL3VGLL4
Genes (9): TEAD1, TEAD2, TEAD3, TEAD4, VGLL1, VGLL2, VGLL3, VGLL4, YAP1
